Paper: PMC6635559
Gene lists read by software from the paper's tables and supplementary files (Rummagene). Names were converted to human gene symbols, whatever the organism studied; row order is not kept.

Column: fendo-10-00467.nxml--Target
Caption: not shown herein. The primer sequences and expected PCR product length are shown in **Table 2**  Primer sequences for investigates genes, respective RT-qPCR product length, and appropriate referenceUBQGAPDHCOX-2PTGFSPTGESPTGFRPTGER2PTGER4
Genes (6): GAPDH, PTGER2, PTGER4, PTGES, PTGFR, PTGS2
